Paper: PMC5399048
Source: Rummagene, which extracts columns of genes from supplementary tables. Genes are given as human symbols even where the study used another organism, and not in the table's order.

Column: 204_2016_1865_MOESM1_ESM.docx-1-Gene_symbol
Caption: Supplementary material 1 (DOCX 231 kb)
Genes (7): ABCA1, ABCB10, ABCC5, ATP2C1, ATP6V0E1, SLC1A2, SLC27A5

Column: 204_2016_Article_1865.nxml--Gene_symbol
Caption: differentially expressed genes involved in oxidative stress and fibrosis development in Tables 2 and **3**  Significantly regulated genes involved in fibrosis developmentBAMBICOL16A1COL1A1COL1A2COL3A1COL6A3DCNFN1IFNAR1IGF1IGF2IGFBP6IL4RLBPLEPLGALS3LUMSMAD4STAT1SYVN1TGFATGFBR2VTN
Genes (23): BAMBI, COL16A1, COL1A1, COL1A2, COL3A1, COL6A3, DCN, FN1, IFNAR1, IGF1, IGF2, IGFBP6, IL4R, LBP, LEP, LGALS3, LUM, SMAD4, STAT1, SYVN1, TGFA, TGFBR2, VTN
